Paper: PMC11700275
Source: Rummagene, which extracts columns of genes from supplementary tables. Genes are given as human symbols even where the study used another organism, and not in the table's order.

Column: BLOODA_ADV-2024-013327-mmc17.xlsx-tfbinding_100bp_100000_j2022_ne-Supplementary_Table_17_Transcription_factors_enriched_in_denovo_epitype_1_B-PLL_specific_hypomethylated_CpGs
Genes (20): ASCL1, ATOH1, BHLHA15, BHLHE22, ETV4, FIGLA, MYF5, MYOG, NFIB, NFIC, NFIX, NHLH1, NHLH2, SNAI1, SNAI2, SNAI3, TCF3, TCF4, TFAP4, ZEB1

Column: BLOODA_ADV-2024-013327-mmc18.xlsx-Sheet_1-Supplementary_Table_18_Differentially_expressed_genes_between_epitype_1_and_epitype_2_B-PLL
Genes (87): AGAP1, AMPD3, APOC2, ARHGAP10, ARHGAP31, ATP6V1C2, BHLHA15, BUB1, C14orf132, CACNA1H, CASKIN2, CCDC74A, CD99, CECR2, CFAP299, CLVS1, CNN3, COBLL1, CPXM1, DAPK1, DAPL1, DDAH1, ELOVL6, ERRFI1, FAM110C, FAM177B, FBXO2, FHL3, FILIP1L, GLP1R, HIP1, HLA-DMA, ICAM5, IGFBP4, ILDR2, IQSEC3, JAG2, KANK2, KCNK5, KCNQ3, KNDC1, LEF1, LYSMD4, MAPK12, MEGF10, MGLL, MIB2, NEFH, NEFL, NFE2L3, OGDHL, OSBPL1A, P4HA2, PACSIN3, PBX2, PDLIM2, PLCB1, PLEKHG4B, PRDM15, PROSER2, RAB37, RASGRP1, RELT, RFTN2, RHOF, RPRML, RRBP1, SCAND3, SEC16B, SEPTIN10, SERHL2, SLC52A1, SLC9D1, STK32B, TMEM144, TMEM176A, TMEM273, UACA, UNC13D, WBP2NL, WSCD1, XKR8, ZNF101, ZNF112, ZNF556, ZNF662, ZNF91

Column: BLOODA_ADV-2024-013327-mmc18.xlsx-Sheet_1-Unnamed_1
Genes (91): AGAP1, AMPD3, APBA2, APOC2, ARHGAP10, ARHGAP31, ARHGEF10, ATP6V1C2, BHLHA15, BUB1, C14orf132, CACNA1H, CASKIN2, CCDC74A, CD99, CECR2, CFAP299, CLVS1, CNN3, COBLL1, CPXM1, DAPK1, DAPL1, DDAH1, ELOVL6, ERRFI1, FAM110C, FAM177B, FBXO2, FHL3, FILIP1L, GABBR1, GLP1R, HIP1, HLA-DMA, ICAM5, IGFBP4, ILDR2, IQSEC3, JAG2, KANK2, KCNK5, KCNQ3, KNDC1, LEF1, LYSMD4, MAPK12, MEGF10, MGLL, MIB2, NEFH, NEFL, NFE2L3, OGDHL, OSBPL1A, P4HA2, PACSIN3, PBX2, PDLIM2, PLCB1, PLEKHG4B, PRDM15, PROSER2, RAB37, RASGRP1, RELT, RFTN2, RHOF, RPRML, RRBP1, SCAND3, SEC16B, SEPTIN10, SERHL2, SKIC2, SLC52A1, SLC9D1, STK32B, TMEM144, TMEM176A, TMEM273, UACA, UNC13D, WBP2NL, WSCD1, XKR8, ZNF101, ZNF112, ZNF556, ZNF662, ZNF91

Column: BLOODA_ADV-2024-013327-mmc19.pdf-0-SF3B1
Genes (86): ADGRB2, ANK1, ARID1A, ARID5B, ARPC4, ASXL1, ATM, BAZ2A, BIRC3, BRCC3, CARD11, CCND2, CDC25B, CDCA7, CENPB, CHD2, CHKB, CNOT3, CREB1, CUL9, DDI2, DDX3X, DICER1, DIS3, DYRK1A, EEF1A1, EGR2, EWSR1, FAM50A, FBXW7, FUBP1, GNB1, GPS2, GSR, IKBKB, INO80, IRF4, ITIH2, ITPKB, KLHL6, KMT2D, KRAS, MAP2K1, MAP2K2, MAP4K5, MAPK4, MBD1, MED1, MED12, MGA, MSL3, MYC, MYD88, MYLK4, NCAPG, NEK8, NFKB1, NFKBIB, NFKBIE, NOTCH1, NRAS, NSD1, NXF1, POLR3B, PTPN11, RAF1, RELA, RFX7, RIPOR3, RPS16, RPS23, RRM1, RUFY1, SCN8A, SENP7, SETD2, SP140, SPEN, TFCP2, TP53, TRAF3, TRMT1, USP8, XPO1, ZC3H18, ZMYM3

Column: BLOODA_ADV-2024-013327-mmc19.pdf-0-Unnamed_1
Genes (22): ATM, BCOR, BIRC3, CARD11, CCND1, CDKN1B, CHD2, DAZAP1, HNRNPH1, KMT2D, MYC, MYD88, NFASC, SAMHD1, SETD2, SF3B1, SMARCA4, SMARCB1, SYNE1, TERT, TP53, UBR5
